Paper: PMC6897992
Gene lists read by software from the paper's tables and supplementary files (Rummagene). Names were converted to human gene symbols, whatever the organism studied; row order is not kept.

Column: 41698_2019_Article_103.nxml--BRCA1-null_vs_BRCA1_ovarian_cancer_cells
Caption: the “Top Molecular and Cellular Functions” (Table 1) and the “Top Upstream Regulators” (Table **2**)  Top upstream regulators determined by IPA among genes differing in expression between BRCA1-null and BRCA1+ OC cells (left), and among differentially expressed genes between BRCA1-deficient and BRCA1-normal OC tumors from the TCGA database (right)Top upstream regulatorHNF4ATP53TGFB1FASESR1Interferon beta-1aIFNGOSMFOXO1IL27
Genes (7): IFNG, IL1B, SMARCA4, SP1, TGFB1, TNF, VEGFA

Column: 41698_2019_Article_103.nxml--Unnamed_3
Genes (9): ESR1, FAS, FOXO1, HNF4A, IFNG, IL27, OSM, TGFB1, TP53
